Paper: PMC5801557
Source: Rummagene, which extracts columns of genes from supplementary tables. Genes are given as human symbols even where the study used another organism, and not in the table's order.

Column: ec-7-R56.nxml--Unnamed_0
Caption: gene (PTGDS) and EGFR (downregulated in hyperplasia) (85). All referred genes are listed in **Table 2**  Genes reported to be involved in sporadic pHPTCell cycle regulator genesP27P21P18P15PCNARBMEN1RIZ1CTNN3LRP5CDC73CASRPTHWnt/β-catenin pathwayCTNNB1LRP5ΔMYCCCND1Apoptotic factorsTRAILFASBCL-X(L)BCL-WBCL-2MDM2P53TBXA2RFHITPTGDSEGFRGrowth factorsVEGFFGFTGFBIGF-1
Genes (23): MYC, PRDM2, CASR, LRP5, TNFSF10, TP53, FHIT, MDM2, CTNNB1, PCNA, MEN1, PTH, TGFB1, IFI27, CCND1, CDC73, RB1, VEGFA, BCL2L2, TBXA2R, PTGDS, EGFR, FAS
